Paper: PMC13683388
Gene lists read by software from the paper's tables and supplementary files (Rummagene). Names were converted to human gene symbols, whatever the organism studied; row order is not kept.

Column: 41467_2026_77027_MOESM1_ESM.pdf-1-BCL11B
Genes (31): ASXL1, CTCF, DNM2, DNMT3A, EED, EP300, EZH2, FBXW7, IDH1, IL7R, JAK1, JAK3, KMT2A, KMT2D, LEF1, NF1, NOTCH1, NRAS, PHF6, PIK3CA, PIK3R1, PTEN, PTPN11, PTPN2, RUNX1, STAT5B, SUZ12, TET2, TET3, WT1, ZEB1

Column: 41467_2026_77027_MOESM5_ESM.xlsx-Differentially_expressed_genes-Gene_label; 41467_2026_77027_MOESM5_ESM.xlsx-Differentially_expressed_genes-Gene_symbol
Genes (96): AARS1, ABCF2, ABCF2-H2BK1, ABTB1, ACTR3, ADM2, ARRDC2, ARRDC3, ATG2A, ATOSA, ATP6V0A2, BIRC3, BRWD1, BTD, CALCOCO1, CARS1, CASP8, CCDC86, CDK19, CEP68, CHIC2, CNOT6L, CREBRF, CTDP1, DBI, DDIT4, DHCR24, DMWD, DNAJB11, DUSP4, DYRK1B, EGR1, EGR3, EIF2S2, FBXL20, FLNA, FRAT1, FTSJ1, GARS1, GTF2H2C, HBP1, HECA, HYOU1, IARS1, IL27RA, ING4, KLHL24, LCP1, LMBR1L, LRP8, LYST, MARCHF8, MARS1, MFGE8, MTMR3, MYDGF, NATD1, OGT, OSM, PDCD4, PDE3B, PHGDH, PIK3IP1, PPIL1, RICTOR, RPF2, RRP9, RUBCNL, SDF2L1, SEMA6C, SEPSECS, SFT2D1, SHMT2, SLC35F3, SLC3A2, SLC7A5, SLC8B1, SSBP3, TBC1D17, TCP11L2, TIPIN, TMEM86A, TXLNA, TXNIP, VPREB1, WDR48, WDR89, WIPI2, WSB1, XCL2, YPEL3, ZER1, ZNF101, ZNF224, ZNF280B, ZNF345

Column: 41467_2026_77027_MOESM7_ESM.pdf-1-Unnamed_0
Genes (11): TIPE2, TNF, TNFAIP1, TNFAIP3, TNFRSF1A, TNFRSF1B, TNFRSF25, TNFSF10, TNFSF12, TNFSF13B, TNFSF9

Column: 41467_2026_77027_MOESM7_ESM.pdf-3-TNFAIP3
Genes (9): TIPE2, TNFRSF17, TNFRSF25, TNFRSF4, TNFRSF6B, TNFRSF8, TNFRSF9, TNFSF14, TNFSF15

Column: 41467_2026_77027_MOESM7_ESM.pdf-5-TNFRSF13
Genes (9): TNFAIP1, TNFAIP2, TNFRSF14, TNFRSF18, TNFSF12, TNFSF13, TNFSF13B, TNFSF18, TNFSF8
